Source: Rummagene, which extracts columns of genes from supplementary tables. Genes are given as human symbols even where the study used another organism, and not in the table's order.

Genes (8): LCN1, IL4, IL17A, IL2, IL10, CRP, CXCL8, IL6
Column: sby160_suppl_supplementary_material.docx-3-Unnamed_0; sby160_suppl_supplementary_material.docx-5-Parameter
Caption: Systematic Reviews and Meta-Analyses (PRISMA)62 and Meta-Analysis of Observational Studies in Epidemiology (MOOSE)63 guidelines (**supplementary eAppendix 1**)  Click here for additional data file

Genes (6): IL10, CXCL8, CRP, IL4, IL6, IL2
Column: sby160_suppl_supplementary_material.docx-6-Parameter
Caption: Systematic Reviews and Meta-Analyses (PRISMA)62 and Meta-Analysis of Observational Studies in Epidemiology (MOOSE)63 guidelines (**supplementary eAppendix 1**)  Click here for additional data file

Genes (6): CXCL8, IL2, IL4, IL17A, IL6, IL10
Column: sby160_suppl_supplementary_material.docx-8-Para_meter
Caption: Systematic Reviews and Meta-Analyses (PRISMA)62 and Meta-Analysis of Observational Studies in Epidemiology (MOOSE)63 guidelines (**supplementary eAppendix 1**)  Click here for additional data file

Paper: PMC6737479
